Paper: PMC12500915
Gene lists read by software from the paper's tables and supplementary files (Rummagene). Names were converted to human gene symbols, whatever the organism studied; row order is not kept.

Column: 41420_2025_2724_MOESM2_ESM.docx-0-Gene_name
Genes (9): CYP26B1, HMGA2, IL10, IQCB1, ITSN2, MED18, MMP12, MMP7, VEGFA
